Paper: PMC8423838
Gene lists read by software from the paper's tables and supplementary files (Rummagene). Names were converted to human gene symbols, whatever the organism studied; row order is not kept.

Column: 41598_2021_96952_MOESM5_ESM.xlsx-Sheet1-Unnamed_0
Caption: 22,894,689 to 42,821,652 (37.420% -57.238%). The read mapping statistics results are shown in Table **S3**  Supplementary Table S3
Genes (18): C12orf57 C2 C3 C4A C5 C6 CKLF HTRA1 MIEN1 NUCLEOLIN RPL10 RPL21 RPL23 RPL24 RPL26 RPL29 RPL39 RPL41

Column: 41598_2021_96952_MOESM3_ESM.docx-0-Symbol
Caption: Supplementary Table S1
Genes (18): AHSP ALAS2 BCAM GYPB HBA1 HBA2 HBB HBD HBG2 HBM ITGA9 OSR2 SELENBP1 SLC26A8 SLC4A1 SLC6A19 TACSTD2 TMT1B

Column: 41598_2021_Article_96952.nxml--Name
Caption: transcription using PrimeScript RT Master Mix (TaKaRa Bio, Inc.), incubation at 37 °C for **1**  DNA sequences of the primers used in this studyRPL7p24CALM1HSPA8P4SLC26A8SLC4A1SELENBP1GAPDH
Genes (5): CALM1 GAPDH SELENBP1 SLC26A8 SLC4A1
